Paper: PMC11928569
Source: Rummagene, which extracts columns of genes from supplementary tables. Genes are given as human symbols even where the study used another organism, and not in the table's order.

Column: 41598_2025_Article_93915.nxml-Table_2-Human
Genes (10): ANGPTL1, EIF2AK2, FCER1G, IFNA16, IL10RB, IL33, PPIA, SEM1, SLC40A1, TNFRSF17

Column: 41598_2025_93915_MOESM2_ESM.docx-0-DEIRGs
Genes (11): ANGPTL1, EIF2AK2, ERAP2, FCER1G, IFNA16, IL10RB, IL1R1, IL33, SEM1, SLC40A1, TNFRSF17
